Gene lists read by software from the paper's tables and supplementary files (Rummagene). Names were converted to human gene symbols, whatever the organism studied; row order is not kept.

Genes (11): UQCRC2, MT-CO1, NDUFS1, COX5A, ATP5F1B, NDUFS3, SDHA, NDUFB8, UPF1, NDUFS4, VCL
Column: pnas.2401996121.sapp.pdf-1-Unnamed_0

Genes (20): CCL2, CCL5, CXCL9, IL17A, IL15, CALCA, IL9, IL6, VEGFA, TNF, IFNG, IL10, IL4, IL7, IL5, LIF, IL2, IL3, IL13, CXCL10
Column: pnas.2401996121.sd01.xlsx-Result_Summary_Information-MILLIPLEX_Analyst_Detail_Report

Paper: PMC11331118
